Paper: PMC6580432
Gene lists read by software from the paper's tables and supplementary files (Rummagene). Names were converted to human gene symbols, whatever the organism studied; row order is not kept.

Column: Table_1.docx-0-Genes
Caption: differences were found for either UACR or body weight (BW) among the different groups (**Supplementary Table 2**)  Click here for additional data file
Genes (6): SOD1 IL6 NQO1 SOD2 CAT GAPDH
